Paper: PMC10179782
Gene lists read by software from the paper's tables and supplementary files (Rummagene). Names were converted to human gene symbols, whatever the organism studied; row order is not kept.

Column: materials-16-03593.nxml--F
Caption: to 579.24 ± 28.87 nm and from 61.64 ± 6.47% to 85.78 ± 4.01% (**Table 2**)  Effect of diverse variables on quality parameters, i.e., particle size, polydispersibility index, zeta potential, and entrapment efficiencyF1F2F3F4F5F6F7F8F9F10
Genes (8): ATP5PF, F10, F2, F3, F5, F7, F8, F9
